Paper: PMC9873981 (part 8 of 20)
Gene lists read by software from the paper's tables and supplementary files (Rummagene). Names were converted to human gene symbols, whatever the organism studied; row order is not kept.

Column: mmc6.xlsx-BrM106-gene
Genes (1036): ABI2, ACBD3, ACOT9, ACR, ACTR10, ADAM10, ADAMTSL4, ADAP2, ADGRB1, ADGRE5, ADI1, ADNP2, AGBL2, AIF1, AIMP2, AK6, AKAP17A, AKIRIN1, AKIRIN2, ALG1L2, ALKBH4, ALLC, AMD1, AMELY, AMHR2, AMN1, AMY1A, AMY1B, AMY1C, AMY2A, AMY2B, ANAPC16, ANAPC5, ANAPC7, ANGPTL4, ANHX, ANKK1, ANKRD12, ANKRD24, ANKRD61, ANXA2R, AP1M1, AP1M2, AP2S1, AP3S2, AP4S1, APOD, APOO, ARF4, ARF6, ARFGAP1, ARHGAP35, ARHGEF16, ARHGEF35, ARID4B, ARL17A, ARL17B, ARNT, ARPC3, ARPP19, ARSA, ARSK, ASCC1, ASH1L, ASL, ASMT, ASMTL, ASTN1, ATAD1, ATAD5, ATG4D, ATP2A2, ATP5IF1, ATP5MC1, ATP5MG, B3GAT1, B3GAT3, BAG4, BAG6, BAZ1A, BCAT2, BICRAL, BIK, BIRC7, BMPR2, BPY2, BPY2B, BPY2C, BRINP2, BSCL2, BTG1, BTNL2, BTNL8, BYSL, BZW1, C10orf62, C11orf98, C19orf53, C1QTNF8, C2orf42, C3orf62, C6orf15, C8A, C8B, C8orf33, CACFD1, CACNA2D2, CALCOCO2, CAMLG, CAPN12, CAPZA1, CARF, CASC3, CAVIN1, CCAR1, CCDC125, CCDC188, CCHCR1, CCNB1, CCNK, CCT4, CCZ1, CD2BP2, CD320, CD55, CD99, CDC16, CDK17, CDK19, CDK2AP1, CDK3, CDK7, CDKL1, CDKL3, CDKN2D, CDR2, CDSN, CDY1, CDY1B, CDY2A, CDY2B, CELF4, CENPH, CEP19, CERS4, CFL2, CGAS, CHAMP1, CHKA, CHMP2A, CHP1, CHPT1, CHRFAM7A, CIB3, CLCC1, CLEC7A, CLIP1, CLK1, CLTC, CNTNAP3B, COL20A1, COL22A1, COLEC11, COMMD3, COPRS, COQ10B, COQ5, COX20, COX6A1, CPNE1, CREB3L3, CREB3L4, CREBBP, CRELD1, CRHR1, CRLF2, CRLF3, CRMP1, CRTC2, CRTC3, CRYZL1, CSF2RA, CSKMT, CST1, CST3, CST4, CST9, CTAGE15, CTAGE4, CTAGE6, CTAGE8, CTDSPL2, CTNNBIP1, CTSK, CXorf58, CYB561D2, CYB5B, CYP20A1, CYTH3, CYTIP, DAGLB, DAZ1, DAZ2, DAZ3, DAZ4, DCAF12, DCAF15, DCTPP1, DDHD2, DDIT4, DDR1, DDX21, DDX39A, DDX3X, DDX3Y, DDX43, DDX50, DDX6, DEFB103A, DEFB103B, DEFB104A, DEFB104B, DEFB105A, DEFB105B, DEFB106A, DEFB106B, DEFB107A, DEFB107B, DEFB109B, DEFB130A, DEFB130B, DEFB131A, DEFB134, DEFB135, DEFB136, DEFB4A, DEFB4B, DEGS1, DENND4B, DENND5A, DENND5B, DENND6A, DHRSX, DIP2A, DMAC2L, DNA2, DNAAF2, DNAH12, DNAJB12, DNAJC28, DNAJC8, DONSON, DPF2, DPPA5, DPY30, DRD2, DSN1, DTX2, DYNC2I2, DYNLL1, DYNLT2B, EAPP, EBI3, ECM1, EEF1A1, EEF1G, EFNB1, EIF1AY, EIF2A, EIF2AK1, EIF2S3, EIF3A, EIF3J, EIF4H, ELF2, EMC3, EML3, ENSA, ERCC1, ERCC2, ERO1A, ERP29, ETFBKMT, EVC, EVPL, EXD1, EYA3, FAM135B, FAM161A, FAM171A2, FAM177A1, FAM216A, FAM220A, FAM32A, FAM86B1, FAM86B2, FAM90A10, FAM90A26, FAM90A7, FANCD2, FANCD2OS, FASTKD1, FBXL20, FBXO28, FBXO45, FDPS, FEM1A, FGF21, FGFR4, FKRP, FNBP4, FOSB, FRG1, FRMD8, FUT1, FXYD4, GABPB1, GAL3ST2, GAL3ST4, GANAB, GART, GATC, GEMIN2, GGTLC2, GINM1, GIP, GLDC, GMEB1, GNG3, GOLGA6L6, GOLGA6L9, GOLGA8K, GOLGA8O, GOLGA8R, GOLM2, GOLPH3L, GPAM, GPC2, GPN3, GPR150, GPR160, GPR4, GPRIN2, GPSM2, GPX1, GRIPAP1, GRN, GTF2F2, GTF2H2, GTF2H2C, GTF2H2C_2, GTF2H4, GTF2I, GTF2IRD1, GTF2IRD2B, GTPBP6, H2AC25, H2BC26, H3-3A, H3-5, HAT1, HBA1, HBA2, HBM, HBQ1, HBZ, HILPDA, HLA-DOB, HLA-DQB2, HLA-DRA, HLA-F, HLA-G, HMGB4, HMX1, HNRNPF, HNRNPH3, HNRNPU, HNRNPUL2, HOGA1, HSFY1, HSFY2, HSH2D, HVCN1, HYAL2, HYCC2, ICA1L, IDE, IFNGR2, IGLL5, IGSF9B, IL17RC, IL27RA, IL3RA, IL9R, ILF3, INO80, INSR, INTS2, INTS5, IPO7, IQGAP1, ITGA2B, ITGB1BP2, ITM2B, IZUMO1, JMJD1C, JTB, KANK3, KANSL1, KATNA1, KCND1, KCNQ3, KCNRG, KCTD20, KCTD4, KCTD7, KDM2B, KDM5D, KEAP1, KGD4, KHDC3L, KIF3C, KIFBP, KLB, KLC3, KLF2, KLHDC1, KLHDC2, KLHL15, KLHL41, KLLN, KNTC1, KRI1, KRTAP1-1, KRTAP2-1, KRTAP2-2, KRTAP2-3, KRTAP2-4, KRTAP4-11, KRTAP4-12, KRTAP4-7, KRTAP4-8, KRTAP4-9, L2HGDH, LAMTOR4, LARP4, LAT2, LBHD1, LCE2C, LCE2D, LCE3A, LCE3B, LCE3C, LDHA, LEFTY2, LEO1, LGALS4, LGALS7, LGALS7B, LIAS, LIMA1, LIN54, LINC02210-CRHR1, LITAF, LOC100996750, LRRC37A2, LRRN4CL, LRWD1, LST1, LTA, LTB, LZIC, MAP2K2, MAP4K5, MAPK8IP2, MAPT, MARCHF2, MARVELD2, MASTL, MBD3L3, MCAT, MCL1, MED1, MED18, MED20, MEGF6, MEMO1, METTL2B, METTL4, MGAT1, MGAT2, MICU1, MINDY2, MISO1, MIXL1, MMS19, MOG, MORN3, MORN4, MRGPRE, MRGPRG, MRI1, MROH5, MSI1, MTA2, MTCL2, MTIF2, MTO1, MTRFR, MUCL3, MXD1, MYBL1, MYBPC1, MYL11, MYMK, MZF1, NAIP, NANOS1, NBEAL1, NCF1, NCR3, NDC80, NDUFA7, NDUFB3, NDUFS5, NEK9, NEMF, NEU4, NFAT5, NFS1, NIF3L1, NKAIN4, NLGN4Y, NLRC4, NMNAT1, NMT1, NOMO1, NONO, NOP58, NPEPPS, NPRL2, NRBF2, NRROS, NSD3, NSUN5, NTF3, NTM, NTRK3, NUP107, NUP210L, OC90, OCLN, OCM, OGDH, OIP5, OLR1, OOEP, OPA3, OPN1LW, OPRD1, OR14J1, OR2A1, OR2A14, OR2A2, OR2A42, OR2A7, OR2B3, OR2J1, OR2J2, OR2J3, OR4C11, OR4C15, OR4C16, OR4F16, OR4F29, OR4F3, OR4M2, OR4N4, OR5V1, ORAI1, ORAI2, ORC2, ORC3, P2RY8, PAK2, PAPOLG, PARD6G, PBLD, PCBP1, PCDH11Y, PCLAF, PCYT1A, PDCD1, PDE12, PDE4A, PDS5A, PGBD2, PHACTR4, PHAX, PHC3, PI4K2A, PIGX, PILRA, PILRB, PKLR, PKN3, PLA2G1B, PLCD3, PLCXD1, PLIN2, PLPP5, PMS2, PNN, PNRC1, POLE2, POLR1G, POLR2J, POLR2J2, POLR2J3, POLR3E, POU5F1, POU5F1B, POU6F1, PPIA, PPIL3, PPM1E, PPM1N, PPP1R13L, PPP2CA, PPP2R3B, PPP2R3C, PPP6C, PPTC7, PRAME, PRDM16, PRDM7, PRKCI, PRMT2, PRORP, PRPH2, PRR11, PRR20A, PRR20B, PRR20C, PRR20D, PRR20E, PRR23D1, PRR23D2, PRRC2A, PRRT3, PRSS16, PRY, PRY2, PSMA3, PSMB8, PSORS1C1, PSORS1C2, PTAFR, PTBP3, PTGR2, PTPN12, PTRH2, PVRIG, PXT1, QPRT, RAB11B, RAB13, RAB42, RAB5IF, RAB6A, RAB8A, RABL2B, RAC1, RAD17, RAD51C, RAD9B, RANBP1, RAP1B, RAPGEFL1, RASA4, RASA4B, RASIP1, RASSF1, RB1, RBM12, RBM34, RBM39, RBM47, RBMY1A1, RBMY1B, RBMY1D, RBMY1E, RBMY1F, RBMY1J, RBP7, RBX1, RCC1, RCC1L, REL, RESF1, RFC2, RFESD, RFX1, RHOA, RHOU, RLF, RLN3, RNASEH1, RNF187, ROM1, ROMO1, RPIA, RPL10A, RPL36AL, RPL9, RPP21, RPS27, RPS27A, RPS28, RPS4Y1, RPS4Y2, RPS7, RSRC2, RTN2, RTP5, RUFY2, RUSC1, S100B, S1PR5, SAMHD1, SAR1B, SAT1, SBNO1, SCAI, SDE2, SEC24A, SEPHS2, SEPTIN1, SEPTIN6, SERF1A, SERF1B, SERP1, SESN2, SET, SETD3, SF3B1, SFPQ, SFTA2, SFXN2, SGPP1, SHANK3, SHOC1, SHOX, SIRT1, SIRT4, SIRT6, SKA2, SLA2, SLC1A5, SLC25A45, SLC25A6, SLC27A5, SLC2A14, SLC2A6, SLC30A6, SLC35A3, SLC39A1, SLC39A10, SLC44A2, SLC51A, SLTM, SMCHD1, SMG8, SMIM14, SMN1, SMN2, SNN, SNX6, SON, SOS2, SOWAHD, SP1, SPAG11A, SPAG11B, SPAST, SPATA19, SPATA31A5, SPATA31A6, SPATA31A7, SPATA45, SPC24, SPDYE16, SPDYE2, SPDYE2B, SPDYE3, SPG11, SPMIP10, SPN, SPPL2C, SPRY3, SPRYD7, SRGN, SRP54, SRPK2, SRRM1, SRSF12, SRSF9, SRY, SSTR5, STAG1, STAG3, STH, STK17B, STK38, STOX1, STRN, SUMO1, SYCP3, TAF12, TAF9, TAFA5, TAOK1, TAP1, TAP2, TARS2, TATDN3, TBC1D10B, TBCC, TBL1Y, TCF19, TCTA, TCTN1, TEAD3, TEFM, TEN1, TET1, TEX14, TFCP2, TFE3, TGIF1, TGIF2, TGIF2-RAB5IF, TGIF2LY, THAP9, TICAM1, TIGD3, TIMM22, TLDC2, TM4SF19, TMCO2, TMED10, TMEM115, TMEM120B, TMEM156, TMEM160, TMEM202, TMEM41B, TMEM50B, TMEM52B, TMOD3, TMPRSS11E, TMSB4Y, TNF, TNS1, TOMM20, TP53TG3D, TPM4, TPO, TPRG1L, TRABD2B, TRAP1, TRAPPC14, TRAPPC6B, TRH, TRIAP1, TRIM13, TRIM28, TRIM37, TRIM39, TRIM39-RPP21, TRMT2A, TRNAU1AP, TRPM7, TSBP1, TSNARE1, TSPO, TSPY1, TSPY10, TSPY2, TSPY3, TSPY4, TSPY8, TTC12, TTC27, TTC9C, TTLL12, TUBA1A, TUBB8B, TUBD1, TULP1, TUSC2, TUT1, TXNDC11, UBAP2, UBE2K, UBE2L5, UBE2M, UBE2Z, UBE4B, UBR2, UBTD1, UBXN1, UBXN2A, UBXN7, UGCG, UGDH, UGT2B17, UPF3A, UPK3B, UPK3BL1, UPK3BL2, UQCC3, UQCRHL, USO1, USP17L1, USP17L10, USP17L11, USP17L12, USP17L13, USP17L15, USP17L17, USP17L18, USP17L19, USP17L2, USP17L20, USP17L21, USP17L22, USP17L24, USP17L25, USP17L26, USP17L27, USP17L28, USP17L29, USP17L3, USP17L30, USP17L4, USP17L5, USP17L7, USP17L8, USP34, USP4, USP42, USP50, USP8, USP9X, USP9Y, UTP6, UTY, VAMP7, VARS2, VASP, VCPIP1, VCPKMT, VCY, VCY1B, VMP1, VPS26A, VPS29, VPS33A, WDR12, WDR53, WDR89, WNK1, XG, XIAP, XKR8, XPNPEP3, XPO1, YIPF4, YJU2B, YME1L1, YTHDF2, ZBED1, ZBTB45, ZBTB7A, ZBTB8B, ZC3H4, ZC3H7A, ZCCHC8, ZDHHC12, ZDHHC19, ZDHHC8, ZFP57, ZFP62, ZFY, ZIC2, ZIC5, ZMIZ2, ZMYM5, ZMYND10, ZNF10, ZNF132, ZNF136, ZNF140, ZNF20, ZNF217, ZNF260, ZNF268, ZNF280A, ZNF280B, ZNF324, ZNF324B, ZNF433, ZNF443, ZNF446, ZNF48, ZNF557, ZNF564, ZNF566, ZNF584, ZNF595, ZNF625, ZNF692, ZNF705B, ZNF705D, ZNF705G, ZNF709, ZNF763, ZNF771, ZNF774, ZNF799, ZNF844, ZNF878, ZNF891, ZP3, ZSWIM4

Column: mmc6.xlsx-BrM108-gene
Genes (2190): AAAS, AAMP, ABCA7, ABCC8, ABHD15, ABHD17A, ABHD3, ABHD8, ABL2, ACAT1, ACOT9, ACTB, ACTL10, ACTR10, ACYP1, ADAM10, ADAMTSL4, ADAP2, ADAT3, ADCY8, ADD3, ADGRB1, ADGRE1, ADGRE5, ADGRL1, ADI1, ADK, ADORA3, ADPRS, ADRA2C, ADSL, AFF4, AFTPH, AGAP9, AGBL2, AGER, AGO1, AGO3, AGO4, AGPAT1, AHCY, AIMP2, AK6, AKAP17A, AKAP5, AKIRIN1, AKIRIN2, AKR1A1, ALDH16A1, ALDH2, ALDH7A1, ALDOA, ALKBH7, ALLC, ALOX12B, ALOX15B, ALOXE3, AMBP, AMD1, AMELY, AMHR2, AMN1, AMT, AMY1A, AMY1B, AMY1C, AMY2A, AMY2B, ANAPC16, ANAPC5, ANAPC7, ANGPTL4, ANGPTL8, ANKHD1, ANKHD1-EIF4EBP3, ANKK1, ANKLE1, ANKRD12, ANKRD13A, ANKRD13B, ANKRD24, ANKRD34A, ANKRD35, ANKRD44, ANKRD61, ANKRD9, ANO8, ANP32E, ANXA2R, ANXA4, ANXA9, AP1G1, AP1M1, AP1M2, AP1S2, AP2S1, AP3D1, AP3M1, AP3S2, AP4M1, AP4S1, AP5S1, APBB1IP, APH1A, APOO, AQP1, AQP10, ARC, ARF4, ARF6, ARFRP1, ARHGAP35, ARHGAP45, ARHGEF2, ARHGEF35, ARHGEF5, ARID1A, ARID3A, ARID4B, ARID5B, ARIH2, ARL6IP1, ARMC12, ARMC7, ARMH2, ARNT, ARPC2, ARPC3, ARRB2, ASCC1, ASF1B, ASH1L, ASH2L, ASIC4, ASIP, ASL, ASMT, ASMTL, ASPRV1, ASTN1, ASTN2, ASXL2, ATAD1, ATAD5, ATF7IP, ATG16L2, ATG4D, ATL3, ATP2A2, ATP2B1, ATP5F1B, ATP5F1D, ATP5IF1, ATP5PD, ATP6V0E1, ATP6V1G2, ATP6V1G3, ATP8B2, ATXN1L, ATXN2, AUH, AZU1, B3GAT1, B3GAT3, B4GALT5, BABAM1, BAG4, BAGE, BAGE3, BAGE4, BATF3, BAZ1A, BAZ2A, BAZ2B, BBIP1, BCAT2, BCL2A1, BEND5, BHLHA9, BICRAL, BIK, BIRC2, BIRC3, BLM, BLMH, BNIPL, BOLA2, BOLA2-SMG1P6, BOLA2B, BOLA3, BORCS5, BORCS6, BORCS7, BPY2, BPY2B, BPY2C, BRAP, BRCA1, BRD2, BRINP2, BRK1, BRME1, BSCL2, BST2, BTBD2, BTG1, BTNL2, BYSL, BZW1, C10orf62, C11orf98, C12orf76, C16orf54, C19orf53, C19orf67, C1QTNF4, C1orf162, C1orf54, C1orf56, C1orf94, C20orf144, C2orf42, C3, C3orf62, C6orf15, C8B, C9orf78, CA12, CA14, CA5B, CACNG6, CACNG7, CACNG8, CALCB, CAMKK2, CAMLG, CAP1, CARF, CARHSP1, CASC3, CASP10, CASP3, CASTOR2, CATIP, CAV3, CAVIN1, CBARP, CBFA2T2, CBX1, CBX3, CC2D1A, CC2D1B, CCAR1, CCDC117, CCDC125, CCDC163, CCDC17, CCDC200, CCDC83, CCHCR1, CCL24, CCL26, CCL3, CCL3L1, CCL3L3, CCL4L1, CCL4L2, CCNB1, CCND3, CCNE2, CCZ1, CD164L2, CD2BP2, CD320, CD37, CD3D, CD3E, CD3G, CD44, CD53, CD55, CD69, CD70, CD99, CDC123, CDC25B, CDC37, CDC42EP2, CDC42SE1, CDC42SE2, CDH1, CDHR5, CDK11A, CDK17, CDK19, CDK2AP1, CDK5RAP1, CDK7, CDKL1, CDKL3, CDKN2D, CDR2, CDSN, CDY1, CDY1B, CDY2A, CDY2B, CELF1, CELF4, CENPB, CENPH, CENPL, CENPS, CENPS-CORT, CENPU, CEP19, CEP20, CEP68, CEP72, CEP95, CEP97, CERS2, CERS4, CFAP141, CFAP251, CFD, CFL2, CFLAR, CGAS, CHAMP1, CHCT1, CHEK2, CHP1, CHPF, CHPT1, CHRFAM7A, CHRNA7, CHRNA9, CHRNB1, CIART, CIB1, CIB3, CITED2, CKAP2, CLEC12A, CLEC12B, CLEC18B, CLEC18C, CLEC1A, CLEC1B, CLEC2A, CLEC2B, CLEC2D, CLEC7A, CLEC9A, CLHC1, CLIC4, CLIP1, CLK1, CLPP, CLSTN1, CLTC, CNBP, CNNM2, CNOT3, CNPY2, CNPY4, CNR2, CNRIP1, COA5, COA7, COG8, COL6A1, COL8A2, COL9A2, COLEC11, COMMD3, COPRS, COPS4, COPS6, COQ10A, COQ10B, COQ5, CORO1A, CORO1C, CORO6, CORT, COX20, CPB2, CPNE1, CRB3, CRCP, CRCT1, CREB3L3, CREB3L4, CREBBP, CREBL2, CREBRF, CRHR1, CRK, CRLF2, CRLF3, CRMP1, CRTC2, CRTC3, CRX, CRYBA1, CRYZL1, CS, CSE1L, CSF2RA, CSKMT, CSMD2, CSNK1G1, CSNK1G2, CSPG5, CSRNP2, CSTF3, CT45A1, CT45A2, CT45A3, CT45A5, CT45A6, CT45A7, CT45A8, CT45A9, CTAGE4, CTAGE8, CTDSP1, CTDSPL2, CTNNBIP1, CTSK, CTSS, CTXND2, CWC25, CWH43, CXCL16, CXCR4, CXCR5, CXorf58, CYB561D2, CYB5B, CYP17A1, CYP2E1, CYTH3, CYTIP, DAP3, DAPK3, DARS1, DARS2, DAZ1, DAZ2, DAZ3, DAZ4, DCAF12, DCAF15, DCTN4, DCTPP1, DDA1, DDHD2, DDIT4, DDT, DDTL, DDX11, DDX19A, DDX21, DDX28, DDX39A, DDX39B, DDX3X, DDX3Y, DDX43, DDX46, DDX5, DDX50, DDX6, DEFB104A, DEFB104B, DEFB105A, DEFB105B, DEFB106A, DEFB106B, DEFB107A, DEFB107B, DEFB130A, DEFB130B, DEFB4A, DEFB4B, DEGS1, DEMA1, DENND10, DENND1C, DENND4A, DENND4B, DENND5A, DENND6A, DEPDC7, DERL3, DHH, DHRSX, DHTKD1, DHX40, DIS3L, DKKL1, DLGAP5, DMAC2L, DMRT2, DMXL1, DNAAF10, DNAH7, DNAJB7, DNAJC22, DNAJC28, DNAJC8, DNMT1, DOC2A, DONSON, DPEP2NB, DPF2, DPPA5, DPY19L4, DPY30, DRC4, DRD2, DRD4, DRG1, DSN1, DUS2, DUSP1, DUSP21, DUX4, DYNC2I2, DYNLL1, DYNLT2B, E2F1, EAPP, EBI3, ECM1, EEF1A1, EEF1G, EEF2, EGFL8, EGR1, EIF1AX, EIF1AY, EIF2AK1, EIF2B2, EIF2S3, EIF3A, EIF3C, EIF3CL, EIF3J, EIF4ENIF1, EIF4G3, EIF4H, ELANE, ELF1, ELF2, ELK3, ELOA, EMILIN2, EML3, ENSA, EP300, ERAP1, ERBIN, ERCC1, ERCC2, ERGIC1, ERGIC3, ERMN, ERO1A, ERP29, ESPL1, ESYT1, ETFBKMT, ETS1, EVI2A, EVI2B, EVPLL, EXD1, EXOC7, EYA3, EZR, FAM114A1, FAM135B, FAM177A1, FAM180B, FAM186A, FAM216A, FAM32A, FAM76A, FAM78A, FAM86B1, FAM86B2, FAM90A10, FAM90A26, FANCD2, FANCD2OS, FASTKD1, FBF1, FBLIM1, FBXL18, FBXL20, FBXL22, FBXO28, FBXO45, FBXW7, FCGR2B, FCGR2C, FCGR3B, FCGRT, FCHSD2, FCN3, FDPS, FDX2, FEM1A, FGF11, FGF21, FGFR1OP2, FGFR4, FIMP1, FKBP5, FKRP, FLT3LG, FNBP1, FNBP4, FNDC3B, FOS, FOSB, FOXD4, FOXJ1, FRG1, FRG2, FRG2B, FRMD8, FRS3, FSCN1, FUCA1, FUS, FUT1, FZD10, GABARAPL1, GABBR1, GABPB1, GABPB2, GADD45B, GAL3ST4, GALE, GALNT5, GALNT9, GALR2, GANAB, GAREM2, GART, GATAD2B, GDF10, GDF2, GDF9, GDPD3, GDPGP1, GEMIN2, GFI1, GFY, GGA3, GGPS1, GGTLC2, GGTLC3, GHRHR, GIMAP4, GINM1, GIT1, GJB1, GLE1, GLTPD2, GMCL1, GMEB1, GMFG, GMNN, GMPPA, GNG3, GNPNAT1, GNPTAB, GOLGA6L6, GOLGA8K, GOLGA8O, GOLGA8Q, GOLGA8R, GOLGA8T, GOLM2, GOLPH3L, GON4L, GP2, GP9, GPBAR1, GPBP1L1, GPC2, GPCPD1, GPN3, GPR108, GPR160, GPR174, GPR18, GPR183, GPR19, GPR3, GPR4, GPRIN2, GPSM3, GPX1, GPX4, GRAP, GRAP2, GRB2, GRIPAP1, GRK7, GRSF1, GSAP, GSPT1, GSTT2, GSTT2B, GSTT4, GTF2F1, GTF2F2, GTF2H1, GTF2I, GTF2IRD1, GTF2IRD2, GTPBP3, GTPBP6, GUCY2D, GUSB, H1-3, H1-4, H1-6, H2AC25, H2AC6, H2AC7, H2AC8, H2AZ2, H2BC26, H2BC4, H2BC5, H2BC6, H2BC7, H2BC8, H2BC9, H3-3A, H3-5, H3C4, H3C6, H3C7, H4C3, H4C4, H4C5, H4C6, H4C7, HACD3, HAT1, HAUS8, HAX1, HBEGF, HCAR1, HCAR2, HCAR3, HCN3, HDHD5, HEATR4, HECTD1, HERC1, HES7, HEXIM1, HEXIM2, HFE, HHEX, HIF1A, HIGD1C, HILPDA, HINT1, HIP1, HJV, HLA-B, HLA-DMA, HLA-DMB, HLA-DOA, HLA-DOB, HLA-DPA1, HLA-DPB1, HLA-DQB2, HLA-DRA, HLA-F, HLA-G, HMGA1, HMGB4, HMGCL, HMGN2, HMX1, HNRNPA2B1, HNRNPA3, HNRNPC, HNRNPCL1, HNRNPCL2, HNRNPCL3, HNRNPCL4, HNRNPH1, HNRNPH3, HNRNPLL, HNRNPM, HNRNPU, HNRNPUL2, HOGA1, HORMAD1, HPD, HPS5, HPS6, HSCB, HSDL2, HSFY1, HSFY2, HSH2D, HSPA13, HVCN1, HYAL2, HYCC2, ICA1L, ICAM1, ICAM3, ICAM4, ICAM5, IFI30, IFI6, IFNAR1, IFNAR2, IFNGR1, IFNGR2, IFT81, IGLL5, IGSF21, IGSF5, IGSF6, IGSF9B, IHO1, IL10RB, IL12RB1, IL22RA2, IL23A, IL27, IL27RA, IL3RA, IL6R, IL6ST, IL9R, ILF3, INHA, INMT, INO80, INSC, INSL5, INSR, INTS13, INTS14, INTS2, INTS3, INTS5, INTS8, IPO7, IQCN, IQGAP1, IRF7, ISCU, ISY1, ISY1-RAB43, ITGA10, ITGAL, ITGB1BP2, ITM2B, ITSN2, IVNS1ABP, IZUMO1, IZUMO4, JAK2, JMJD1C, JPT1, JRK, JTB, JUND, KANK2, KANK3, KASH5, KAT6A, KAT8, KATNA1, KBTBD4, KCND1, KCNQ3, KCNRG, KCTD2, KCTD20, KCTD7, KDM2B, KDM3B, KDM5D, KEAP1, KGD4, KHDC3L, KHDC4, KHDRBS1, KHSRP, KIF11, KIF12, KIF1B, KIF22, KIF3B, KIF3C, KIFBP, KISS1R, KLB, KLC3, KLF16, KLF2, KLF6, KLHDC1, KLHDC2, KLHL15, KLHL27, KLHL36, KLHL41, KLHL5, KLLN, KLRB1, KLRD1, KLRF1, KLRF2, KMT2E, KMT5A, KNL1, KNTC1, KPLCE, KPNA6, KPRP, KPTN, KRI1, KRTAP5-10, KRTAP5-11, L2HGDH, LACTB, LAMTOR4, LARP4, LASP1, LASP1NB, LAT2, LBHD1, LCE1F, LCE2A, LCE2B, LCE2C, LCE2D, LCE3A, LCE3B, LCE3C, LCE3D, LCE3E, LCE4A, LCE5A, LCP1, LDHA, LDHC, LDLR, LEAP2, LEFTY2, LENG1, LEO1, LETMD1, LGALS3, LGALS9C, LIAS, LIMA1, LIME1, LIMK1, LIN54, LINC02210-CRHR1, LITAF, LIX1L, LKAAEAR1, LLPH, LMBR1L, LMCD1, LMNB2, LMX1A, LOC112694756, LOC400499, LPAR6, LPIN2, LRFN2, LRIF1, LRRC37A, LRRC37A2, LRRC39, LRRC55, LRRN4CL, LSM1, LSM4, LTAP1, LTBP3, LYN, LYPLA2, LYRM7, LZIC, MAGT1, MANBA, MAP1S, MAP2K2, MAP3K12, MAP3K6, MAP3K7CL, MAP4K5, MAP7D1, MAPK1IP1L, MAPK3, MAPKAPK5, MAPT, MARCHF2, MARCHF7, MARVELD2, MAS1L, MAST3, MATR3, MAVS, MBD3L1, MBD3L2, MBD3L2B, MBD3L3, MBD3L4, MBD3L5, MBLAC1, MBNL1, MBOAT7, MCAT, MCCD1, MCL1, MCM7, MED1, MED11, MED16, MED18, MED20, MED29, MEF2A, MEMO1, MEPCE, METTL16, METTL2B, METTL4, METTL9, MGARP, MICA, MICB, MICU1, MIDN, MIF, MIF4GD, MILR1, MINDY1, MINDY2, MISP3, MKNK2, MLH3, MLLT11, MMACHC, MMS19, MND1, MOB1A, MOB3A, MOG, MORN3, MORN4, MPHOSPH8, MPV17L2, MRI1, MROH5, MRPL34, MRPL38, MRPL4, MRPS21, MRPS7, MRTFA, MSTO1, MTA2, MTCH2, MTCL2, MTF2, MTHFD1, MTHFD2, MTHFS, MTIF2, MTMR12, MTMR3, MTO1, MTPAP, MTRFR, MUC2, MUC21, MUC22, MVB12A, MXD1, MYBL1, MYBPC1, MYG1, MYH11, MYL11, MYL6, MYL6B, MYO1C, MYO9B, MZB1, N4BP2, NAA25, NAA50, NABP2, NACA, NADK, NAGA, NAMPT, NANOS1, NANOS3, NAPA, NASP, NBEAL1, NBPF10, NBR1, NCF1, NCMAP, NDC80, NDUFA3, NDUFA6, NDUFA7, NDUFB3, NDUFC1, NDUFS3, NDUFS5, NDUFV2, NECAB3, NEK9, NEMF, NF1, NFAT5, NFE2L1, NFE2L2, NFE2L3, NFIL3, NFKBIL1, NFKBIZ, NFS1, NGRN, NICN1, NIF3L1, NINJ2, NIP7, NKRF, NLGN2, NLGN3, NLGN4Y, NLRC4, NMB, NMNAT1, NMT1, NOBOX, NOCT, NONO, NOTCH4, NPAT, NPBWR2, NPEPPS, NPFF, NPIPB11, NPIPB12, NPIPB13, NPIPB15, NPIPB3, NPIPB4, NPIPB5, NPIPB6, NPIPB8, NPIPB9, NPRL2, NR2F6, NR3C1, NR4A2, NRBF2, NRROS, NSD3, NSF, NSUN5, NT5C, NT5C2, NUDT5, NUFIP2, NUMB, NUP160, NUP210L, NUP85, NVL, NXPE3, NYAP1, OAZ2, OBSL1, OCEL1, OCM, OGDH, OIP5, OLR1, OMG, OOEP, OPA3, OPCML, OPN1LW, OPN1MW, OPN1MW2, OPN1MW3, OPRD1, OPRL1, OR2A1, OR2A14, OR2A2, OR2A42, OR2A7, OR2H1, OR2H2, OR4C45, OR4F16, OR4F21, OR4F29, OR4F3, OR4F5, OR4M2, OR4N4, OR5AU1, ORAI1, ORC1, ORC2, ORC3, OSCAR, OSR2, OTOA, OTOG, OTUD5, OXTR, P2RX4, P2RX7, P2RY8, P4HTM, PABPC1L, PAF1, PAK2, PALM3, PAN2, PAN3, PANK2, PANX1, PAPLN, PAPOLG, PATL2, PATZ1, PBLD, PBX2, PCBD1, PCBP1, PCBP2, PCDH11Y, PCLAF, PCYT1A, PDCD2, PDCD4, PDE12, PDE4A, PDE4C, PDF, PDILT, PDPR, PDS5A, PECAM1, PELI1, PER1, PEX11B, PFDN5, PGD, PHACTR4, PHAX, PHC3, PHETA2, PHF20, PHF8, PHLPP2, PHRF1, PHTF1, PI4K2A, PIAS4, PICALM, PIF1, PIGX, PIH1D1, PIK3AP1, PIK3CD, PIK3R2, PILRA, PILRB, PIM2, PIP4K2A, PIP4K2B, PITHD1, PIWIL1, PKLR, PKN3, PLAAT2, PLAAT3, PLAC8, PLAU, PLCD3, PLCXD1, PLEKHM2, PLEKHO2, PLIN2, PLPP5, PLPP7, PLPPR3, PLVAP, PMS2, PNKD, PNLIPRP1, PNLIPRP2, PNN, PNO1, PNRC1, PODNL1, POLA2, POLG2, POLR1G, POLR1H, POLR2A, POLR2E, POLR3E, POLR3GL, POM121C, POTEB, POTEB2, POTEB3, POTED, POU5F1, POU5F1B, POU6F1, PPIA, PPIL3, PPIL4, PPM1B, PPM1E, PPM1N, PPP1CC, PPP1R11, PPP1R13L, PPP1R35, PPP1R8, PPP2CA, PPP2R3B, PPP2R3C, PPP2R5A, PPP3R1, PPP4C, PPP6C, PPT1, PPTC7, PQBP1, PRAM1, PRAME, PRAMEF1, PRAMEF10, PRAMEF11, PRAMEF12, PRAMEF13, PRAMEF2, PRAMEF25, PRAMEF26, PRAMEF27, PRAMEF4, PRAMEF6, PRAMEF7, PRAMEF9, PRDM7, PRDX1, PRDX3, PRDX4, PRICKLE4, PRIMPOL, PRKACA, PRKAR2A, PRKCI, PROKR1, PRORP, PRPF3, PRPF31, PRPF38A, PRPF8, PRPH2, PRR11, PRR13, PRSS36, PRSS58, PRSS8, PRTN3, PRUNE1, PRY, PRY2, PSCA, PSMA3, PSMA6, PSMB1, PSMB3, PSMB8, PSMB9, PSMC6, PSMD12, PSMD9, PSORS1C1, PSORS1C2, PSPC1, PSPN, PTAFR, PTBP1, PTBP3, PTEN, PTGES3, PTGR2, PTH2, PTP4A1, PTP4A2, PTPMT1, PTPN12, PTPN22, PTPRC, PTRH2, PURB, PUS10, PVRIG, PXDN, PXMP4, PXT1, PYCARD, QPRT, QSER1, R3HDM4, RAB10, RAB11B, RAB13, RAB1A, RAB3A, RAB3D, RAB42, RAB43, RAB5IF, RAB8A, RABEPK, RABGEF1, RAD17, RAD51C, RAD52, RAD9B, RAP1B, RAP2B, RAPGEF6, RAPGEFL1, RAPSN, RARS2, RASA2, RASIP1, RASSF1, RASSF7, RAVER1, RB1, RBFOX3, RBM12, RBM22, RBM34, RBM39, RBM47, RBM8A, RBMS2, RBMX, RBMY1A1, RBMY1B, RBMY1D, RBMY1E, RBMY1F, RBMY1J, RBP3, RBP7, RBPMS2, RBX1, RC3H1, RC3H2, RCC1, RCC1L, RCL1, RCOR1, REEP2, REL, RERE, RESF1, RFC2, RFX1, RGS19, RGS2, RHD, RHEBL1, RHOA, RHOD, RHOF, RHOH, RHOU, RILP, RILPL2, RIOX1, RIPOR1, RIPOR2, RIT1, RLF, RLN3, RNASEH1, RNF111, RNF125, RNF135, RNF157, RNF168, RNF187, RNF216, RNF24, RNF34, RNF39, RNF41, RNF5, RNF7, RNPC3, ROM1, ROMO1, RPA2, RPA3, RPAP2, RPGRIP1, RPIA, RPL10A, RPL13A, RPL23, RPL26L1, RPL9, RPN1, RPP21, RPRD2, RPS11, RPS27, RPS27A, RPS27L, RPS28, RPS4Y1, RPS4Y2, RPS6KA1, RPS6KB1, RPS7, RPS9, RRM2B, RSBN1, RSL1D1, RSRC2, RTEL1, RTN2, RTN3, RUFY3, RUSC1, RXFP4, S1PR2, S1PR5, SAA1, SACK1F, SAE1, SAMD1, SAMD4B, SAMHD1, SAMSN1, SAR1B, SARAF, SASH3, SAT1, SAV1, SBNO1, SBNO2, SCAI, SCAMP4, SCARF1, SCML1, SCT, SCYL1, SDE2, SEC11A, SEC24A, SEC61A2, SELPLG, SEMA4B, SEPHS2, SEPTIN1, SEPTIN6, SERPINC1, SERPINF1, SERPINF2, SERTAD2, SESN2, SET, SETD1B, SETDB1, SF3B1, SF3B5, SFI1, SFPQ, SFXN2, SFXN4, SGK1, SGPP1, SGSM3, SHMT1, SHOC1, SHOX, SHROOM1, SIRT1, SIRT6, SKA2, SKAP1, SLA2, SLC11A1, SLC11A2, SLC16A1, SLC16A5, SLC16A6, SLC17A7, SLC1A5, SLC23A2, SLC24A1, SLC25A19, SLC25A20, SLC25A23, SLC25A33, SLC25A34, SLC25A41, SLC25A45, SLC25A6, SLC27A3, SLC2A11, SLC2A4RG, SLC30A5, SLC30A6, SLC35A2, SLC35A3, SLC35B1, SLC35E1, SLC35G6, SLC39A1, SLC39A5, SLC44A2, SLC4A9, SLC51A, SLC61A1, SLC6A4, SLC71A1, SLC8A2, SLC9A8, SLFN11, SLFN12, SLFN13, SLFN5, SLTM, SLX1A, SLX1B, SMAP2, SMARCB1, SMARCC1, SMARCC2, SMCHD1, SMCO1, SMCR8, SMDT1, SMG8, SMIM14, SMIM29, SMIM7, SMO, SMPDL3B, SNN, SNRNP27, SNRNP35, SNRPD1, SNTA1, SNTB2, SNX11, SNX6, SOCS4, SON, SOS2, SOWAHA, SOWAHD, SOX18, SP1, SP100, SP140L, SP7, SPACDR, SPAG11A, SPAG11B, SPAG4, SPANXA1, SPANXA2, SPANXD, SPAST, SPATA19, SPC24, SPDYE10, SPDYE13, SPDYE14, SPDYE15, SPDYE3, SPDYE5, SPDYE8, SPEF1, SPEGNB, SPEM1, SPEM2, SPEM3, SPG11, SPMAP1, SPMIP10, SPMIP5, SPN, SPOCD1, SPOCK2, SPPL2A, SPPL2C, SPRY3, SPRYD7, SPTAN1, SPTLC2, SRGN, SRP54, SRP68, SRPK2, SRRM1, SRSF12, SRSF9, SRY, SSH2, SSUH2, ST13, ST20-MTHFS, ST8SIA4, STAC3, STAG1, STAG2, STAG3, STAR, STARD3NL, STAT3, STAT5A, STAT5B, STAU1, STK11, STK17A, STK17B, STK38, STMN3, STOX1, STRN3, STRN4, STX11, STX12, STYX, SULT1A1, SULT1A3, SULT1A4, SULT2A1, SUMO2, SUSD1, SYCE1, SYCP3, SYF2, SYT11, SYT12, SYTL3, TAB2, TAF1, TAF12, TAF6, TAF9, TAOK1, TAP1, TAP2, TARBP2, TARM1, TARP, TARS2, TASOR, TBC1D10B, TBC1D3, TBC1D3B, TBC1D3C, TBC1D3E, TBCC, TBK1, TBL1Y, TBP, TBX6, TCEA2, TCF19, TCP11L1, TCTA, TCTN1, TEAD2, TEAD3, TEFM, TEKT2, TENT4B, TERF2, TET1, TET2, TET3, TEX14, TEX28, TFCP2, TFE3, TFPT, TGIF1, TGIF2, TGIF2-RAB5IF, TGIF2LY, TGS1, THAP9, THEMIS2, TICAM1, TIGD3, TIMM13, TIMM17B, TIPIN, TKTL1, TLCD2, TLCD3B, TLDC2, TLE2, TLE6, TLK1, TLR7, TLR8, TM4SF19, TM4SF5, TM7SF3, TMBIM1, TMBIM4, TMC4, TMCO2, TMED10, TMED6, TMEM102, TMEM106A, TMEM107, TMEM115, TMEM116, TMEM119, TMEM120B, TMEM154, TMEM156, TMEM160, TMEM191B, TMEM198, TMEM201, TMEM202, TMEM205, TMEM212, TMEM221, TMEM256, TMEM38A, TMEM39B, TMEM41B, TMEM50B, TMEM52B, TMEM68, TMEM69, TMEM82, TMIGD1, TMIGD3, TMOD3, TMPO, TMPRSS11E, TMPRSS12, TMPRSS9, TMSB4X, TMSB4Y, TMT1A, TNFRSF6B, TNFSF14, TNFSF9, TNPO3, TNRC18, TNRC6B, TOMM20, TOMM6, TOP3A, TOR1AIP1, TOR3A, TP53I13, TPM3, TPM4, TPO, TPPP, TPST1, TPTE, TRABD2B, TRAFD1, TRAP1, TRAPPC14, TRAPPC6B, TRAPPC8, TRARG1, TRIM10, TRIM13, TRIM15, TRIM26, TRIM27, TRIM31, TRIM37, TRIM39, TRIM39-RPP21, TRIM40, TRIM47, TRIM65, TRIM73, TRIM74, TRIM8, TRIP10, TRIP4, TRNAU1AP, TRPM7, TSBP1, TSC22D4, TSEN34, TSNARE1, TSPAN16, TSPAN33, TSPO, TSPY1, TSPY10, TSPY2, TSPY3, TSPY4, TSPY8, TTC12, TTC9C, TTLL12, TTLL13, TUBA1A, TUBA1B, TUBA1C, TUBB4A, TUBB8B, TUBD1, TULP1, TUSC2, TUT1, TUT4, TXNDC11, TXNIP, TYK2, UBAC2, UBAP2, UBAP2L, UBD, UBE2A, UBE2D3, UBE2G1, UBE2K, UBE2L5, UBE2W, UBE4B, UBR2, UBTD1, UBXN1, UBXN7, UGCG, UGDH, UGT2B17, UIMC1, UMAD1, UMOD, UNC50, UPF2, UPF3A, UQCC3, UQCRHL, UQCRQ, USE1, USF3, USH1C, USHBP1, USP15, USP17L1, USP17L10, USP17L11, USP17L12, USP17L13, USP17L15, USP17L17, USP17L18, USP17L19, USP17L2, USP17L20, USP17L21, USP17L22, USP17L24, USP17L25, USP17L26, USP17L27, USP17L28, USP17L29, USP17L30, USP17L4, USP17L5, USP17L7, USP20, USP3, USP32, USP34, USP4, USP42, USP49, USP50, USP7, USP8, USP9X, USP9Y, UTP6, UTY, VAMP2, VAMP7, VASP, VAV1, VCL, VCPIP1, VCPKMT, VCY, VCY1B, VHL, VIL1, VKORC1L1, VMO1, VMP1, VPS26A, VPS29, VPS33A, VPS36, VPS4A, VPS54, VSTM1, WBP1L, WBP2, WBP4, WDR12, WDR53, WDR6, WDR73, WDR81, WDTC1, WEE1, WNK1, XBP1, XG, XIAP, XKR8, XPNPEP2, XPNPEP3, XPO1, YIPF4, YJU2, YJU2B, YPEL3, YTHDF1, YTHDF2, YWHAB, YWHAE, YWHAZ, YY1AP1, ZACN, ZBED1, ZBED6, ZBTB26, ZBTB37, ZBTB4, ZBTB46, ZBTB6, ZBTB7A, ZBTB8B, ZC2HC1C, ZC3H11A, ZC3H13, ZC3H4, ZC3H7A, ZC3H8, ZCCHC8, ZCWPW1, ZDHHC11, ZDHHC11B, ZDHHC12, ZDHHC19, ZEB2, ZFAND5, ZFP14, ZFP36, ZFP36L2, ZFP57, ZFP69B, ZFP82, ZFR, ZFY, ZG16, ZGLP1, ZMIZ2, ZMPSTE24, ZMYM1, ZMYM3, ZMYM4, ZMYM5, ZMYND10, ZMYND15, ZMYND8, ZNF136, ZNF143, ZNF148, ZNF157, ZNF20, ZNF207, ZNF217, ZNF260, ZNF280A, ZNF280B, ZNF281, ZNF3, ZNF346, ZNF382, ZNF414, ZNF433, ZNF44, ZNF442, ZNF443, ZNF48, ZNF541, ZNF556, ZNF557, ZNF558, ZNF563, ZNF564, ZNF566, ZNF57, ZNF596, ZNF609, ZNF625, ZNF688, ZNF689, ZNF705B, ZNF705D, ZNF705G, ZNF709, ZNF710, ZNF747, ZNF763, ZNF764, ZNF768, ZNF77, ZNF771, ZNF774, ZNF785, ZNF799, ZNF821, ZNF844, ZNF878, ZNG1A, ZNRF2, ZRSR2, ZSCAN2, ZSCAN21, ZSWIM4, ZYG11B
